Paper: PMC10846703
Gene lists read by software from the paper's tables and supplementary files (Rummagene). Names were converted to human gene symbols, whatever the organism studied; row order is not kept.

Column: ppat.1011983.s004.xlsx-Table_S1-Table_S1_Summary_of_cytokine_multiplex_data
Genes (18): CALCA CCL2 CCL5 CXCL10 CXCL9 IL10 IL13 IL15 IL17A IL2 IL3 IL4 IL5 IL6 IL7 IL9 LIF VEGFA
